Paper: PMC5815853
Gene lists read by software from the paper's tables and supplementary files (Rummagene). Names were converted to human gene symbols, whatever the organism studied; row order is not kept.

Column: elife-29511-supp2.doc-0-Gene_Symbol
Caption: lysate of HEK293T. Intriguingly, SETD7 was identified as a RIOK1-interacting protein from LC-MS/MS analysis (**Supplementary file 2**)  Identification of RioK1-interacting proteins via MS
Genes (14): SNW1 RPL15 PRMT5 FBXO6 HNRNPK ELAVL1 UBL4A EGFR SUMO2 KDM1A SETD7 MED23 FBXW7 HDAC1
